Gene lists read by software from the paper's tables and supplementary files (Rummagene). Names were converted to human gene symbols, whatever the organism studied; row order is not kept.

Genes (108): DNMT1, MSH6, FGFR2, RPTOR, ALK, NTRK2, CDC73, CHEK1, ATRX, KMT2A, EPHB4, DICER1, EP300, CEBPA, CBL, FGFR1, KEAP1, AMER1, BRCA2, NF1, ATM, EGFR, ESR1, RET, SOX2, PARP1, AR, PTCH1, DIS3, PDGFRB, RB1, HDAC2, GATA3, DAXX, ERBB3, GRIN2A, EPHB6, AURKA, TEK, IGF1R, ETV1, TSHR, CDH1, PTPN11, GNAS, ARAF, SMO, PIK3CA, MAP3K8, HSP90AA1, MYCL, IRS1, FOXL2, MAP2K4, ERBB2, EPHA7, MITF, ABL1, BRCA1, RUNX1, REL, EPHA6, HIF1A, FLCN, CCND3, MAP2K2, KDM6A, MPL, MET, JAK3, PAK5, ASXL1, NFKB2, CCND1, PREX2, JAK1, IKBKE, PRKN, CDKN2A, CDKN2B, RAD50, PTPRD, RICTOR, APC, JUN, IDH2, SMAD4, TP53, MYB, BCL6, SRC, JAK2, IDH1, NOTCH4, KDM5C, MAGI2, MAP3K1, TERT, FLT3, ARID1A, PIK3C2G, KMT2C, NCOA2, PIK3CG, PIK3CB, CREBBP, PBRM1, ALOX12B
Column: NIHMS531250-supplement-2.xlsx-All_samples_N_36-BOTH
Caption: mutations per tumor with a mean coverage depth of ~500X (Normal: 441X, Mets: 696X) (**Supplementary Table 1**)

Genes (58): AR, RPTOR, BCL6, PIK3CA, TP53, CHEK1, ERBB3, GATA3, FOXL2, CREBBP, JAK1, CDC73, MET, GRIN2A, ESR1, MYCL, EPHB6, ETV1, AURKA, CDH1, EP300, DAXX, SMAD4, NTRK2, IKBKE, APC, SOX2, PBRM1, ERBB2, DICER1, NF1, KMT2C, NCOA2, RB1, HDAC2, PAK5, NFKB2, FGFR1, RICTOR, BRCA2, RET, CCND3, ARAF, RUNX1, IGF1R, ARID1A, TEK, MAGI2, SRC, ABL1, RAD50, PIK3CB, EGFR, ATRX, MAP3K1, JAK3, MAP2K4, ALK
Column: NIHMS531250-supplement-2.xlsx-Matched_pairs_-_MutIndel_N_22-BOTH
Caption: mutations per tumor with a mean coverage depth of ~500X (Normal: 441X, Mets: 696X) (**Supplementary Table 1**)

Genes (220): VHL, PRKCI, TSC2, KMT2C, CTNNB1, PTEN, PIK3R3, NTRK2, EPHA6, PIK3R1, CDC73, FOXL2, PIK3CA, MAP2K2, MRE11, BRAF, MDM4, MSH6, NKX2-1, GNAQ, YAP1, KDR, RPS6KB1, IRS2, CDKN2B, RB1, IKZF1, MAGI2, GATA3, FGFR1, ALOX12B, TET1, FGFR4, PDGFRA, PBRM1, LGR6, GSK3B, HSP90AA1, ERCC5, DNMT1, TENT5C, CDKN2C, BRCA1, CCND3, MLH1, XPO1, RICTOR, PTCH1, HRAS, KIT, JAK1, AKT3, NRAS, DAXX, PIK3C2G, BCL6, ETV6, TET2, RARA, TNFAIP3, APC, EPHA7, PDGFRB, KEAP1, ARID1B, PIK3CD, GOLPH3, TBK1, SPOP, NOTCH1, TERT, MAP2K1, MTOR, PNRC1, TGFBR2, CBL, CCND2, CSF1R, KRAS, CDK4, SMARCA4, REL, ARHGAP26, ERBB3, PARP1, EPHB4, POLE, EPHB6, FLCN, SHQ1, ARID1A, PRKN, FGFR3, GRIN2A, ABL1, ATR, SMO, PPP6C, JUN, TP63, SYK, NBN, CDKN2A, MITF, MEN1, WNK1, IKBKE, GNA11, BRCA2, MCL1, PMS2, RET, HNF1A, SUFU, LDHA, NPM1, TEK, DDR2, BIRC2, IRF4, FLT1, PRKAR1A, PTPRS, CD79B, SOX2, ATM, RPTOR, CCND1, PREX2, EPHB1, CDK8, NFKB2, SETD2, TNFRSF14, MSH2, BAP1, SOCS1, PIK3CB, NTRK1, CBLB, HDAC2, PKM, KMT2A, TSC1, AKT1, EIF4EBP1, MLST8, PLK2, ALK, CTCF, ERBB2, MYCN, SDHB, MYCL, CDH1, NFE2L2, RAD50, HIF1A, GATA2, CDK6, WT1, INSR, FH, EZH2, RAC1, STK11, NTRK3, YES1, EGFR, EPHA5, EPHA3, EPHA8, CARD11, IDH2, MET, FAT4, ESR1, TP53, ABL2, PAX5, HMGA2, KLF6, CYLD, ERBB4, MDM2, ETV1, JAK2, MPL, NOTCH4, NOTCH3, DNMT3A, JAK3, MYC, FLT3, FGFR2, CDC42EP2, FAS, MAP2K4, PTPN11, MAP3K8, NFKB1, IGF1R, RAF1, NCOA2, PIK3CG, SMAD4, DICER1, HLA-A, IRS1, CHEK1, IDH1, MYB, PHOX2B, NOTCH2, CREBBP, TSHR, FBXW7, NF1, DIS3, PTPRD
Column: NIHMS531250-supplement-2.xlsx-CopyNumber_V2_only_N_36-Gene
Caption: mutations per tumor with a mean coverage depth of ~500X (Normal: 441X, Mets: 696X) (**Supplementary Table 1**)

Paper: PMC3903423
